Source: Rummagene, which extracts columns of genes from supplementary tables. Genes are given as human symbols even where the study used another organism, and not in the table's order.

Genes (5): RPLP1, GPANK1, C6orf47, MSH5, BAG6
Column: jgrd0119-6549.pdf-0-Firn_Core

Paper: PMC4370759
